Paper: PMC3443085
Gene lists read by software from the paper's tables and supplementary files (Rummagene). Names were converted to human gene symbols, whatever the organism studied; row order is not kept.

Column: pone.0044858.s003.docx-0-Gene; pone.0044858.s002.docx-0-Gene
Caption: (COBRA) [37]. PCR was performed with primers and conditions listed in Table S1 and **Table S2**  PCR parameters. (DOCX)  Click here for additional data file
Genes (10): ZSCAN26 MAGED1 RTL4 SPEG CLEC18C ASB10 SFT2D3 MBP SLC38A2 CLEC18A
